Gene lists read by software from the paper's tables and supplementary files (Rummagene). Names were converted to human gene symbols, whatever the organism studied; row order is not kept.

Genes (20): ARRB1 CD37 CFP CSF1R FGD3 FMNL1 GCNT2 GMFG IGSF6 IL10RA KCNQ1 MARCHF1 MYO1F NCF2 NCF4 NFKBID SLC49A3 TLR4 TRAF3IP3 UNC93B1
Column: VCO-23-465.nxml-TABLE_2-Gene_symbol

Genes (20): AXL COL16A1 COL3A1 ESM1 EXD2 FAM13C FGF19 JAKMIP2 KCNK10 LDB2 NRG1 PCBP3 PCOLCE PTGIS SLC24A2 TFAP2A TFPI WLS WNT7B ZNF507
Column: VCO-23-465.nxml-TABLE_3-Gene_symbol

Genes (6): CCL3 CCL4 CCL5 CCL7 RPL32 TLR4
Column: VCO-23-465-s001.xlsx-Suppl_2-Supplementary_Table_2_Primer_pairs_used_for_reverse_transcirpt_quantitative_polymerase_chain_reaction

Genes (248): ABI3 ABRACL ACSL5 ADAP2 ADCY7 ADGRE1 AGPAT3 AGTPBP1 AIF1 ANKRD44 AQP9 ARHGAP18 ARHGAP45 ARHGDIB ARHGEF10L ARPC3 ARRB1 ARSB ATP6V0D1 ATP6V0E1 ATP6V1A B3GLCT BCO2 BLNK BPI C3AR1 CARD9 CCL3 CCL4 CCL7 CCR1 CCRL2 CD163 CD180 CD300E CD300H CD37 CD48 CD53 CD80 CD86 CDA CERKL CFP CLEC4E CLEC5A CLEC7A CMIP CMTM7 CNDP2 CORO2A COTL1 CPEB4 CSF1R CSF2RB CTSC CTSH CTSS CYBB CYTH4 DAB2 DAPP1 DCST1 DENND1B DENND2D DERL3 DNAJB5 DNASE1L1 DNASE2 DNM1 DNMT3A DOCK10 DOCK8 DOK3 EBI3 EDEM3 EPB41 ETS2 FBXO33 FCGR1A FERMT3 FGD2 FGD3 FGD4 FGR FKBP15 FLI1 FMNL1 FOXA1 FUT7 GAS7 GCNT2 GIMAP8 GLRX GLUL GMFG GPR34 HAAO HAVCR1 HCLS1 HEPH HIPK3 HMOX1 IDH2 IFFO1 IFNGR1 IGSF6 IKZF1 IL10 IL10RA IL16 IL18 IL1RN IL2RG IL31RA IQSEC1 IRF5 IRF8 ITGA4 ITGA9 ITGAL ITGAM ITGB2 ITSN2 KCNQ1 KLRG1 KYNU LCP2 LMO2 LPL LRRC25 MAFB MAP3K14 MARCHF1 MARCO MEF2C MERTK MGAT1 MILR1 MPEG1 MSR1 MYO1F N4BP2L2 NCF2 NCF4 NFAM1 NFKBIA NFKBID NFKBIE NHERF1 NIBAN1 NIN NLRP3 NUAK1 OSTF1 P2RY6 PAG1 PARP14 PCP4L1 PIK3AP1 PIP4K2A PKDREJ PKN1 PLCB2 PLCG2 PPT1 PREX1 PSME1 PSME2 PTAFR PTPN6 RAB15 RAC2 RASGRP3 RASGRP4 RASSF2 RCSD1 REEP5 RESF1 RGL1 RGS1 RGS14 RHOG RIN3 RIOK3 RP1 RPP25 RPS6KA1 SAT1 SEC11C SELENOP SERAC1 SH2B2 SH3TC1 SIGLEC1 SIRPB2 SLC11A1 SLC16A6 SLC31A2 SLC37A2 SLC38A12 SLC46A3 SLC49A3 SLC6A6 SLC7A8 SLC8A1 SLCO2B1 SMDT1 SNX11 SPI1 SPP1 SRGAP3 ST18 ST6GAL1 STARD7 STARD9 STING1 STXBP2 SYK SYNDIG1 TAGAP TCIRG1 TET2 THEMIS2 TIFAB TIPE2 TLR4 TLR7 TMEM150B TMEM40 TNFRSF11A TNFRSF14 TNFRSF1B TNIP2 TNS1 TRAF3IP3 TRIM14 TSPAN13 TTC38 UNC93B1 VCPIP1 VMA22 VSIG4 WDR27 ZBTB7B ZFP37 ZNF385A ZNF710
Column: VCO-23-465-s001.xlsx-Suppl_3-Unnamed_1

Genes (358): ABI3BP ABL1 ADAM12 ADAMTS12 ADAMTS14 ADAMTS6 ADAMTSL3 ADGRG1 ADRA1B AFG2B AHNAK ALK ANKRD13B ANKRD50 ANO1 ANO4 AP4E1 APOLD1 ARHGAP44 ARHGEF10 ARHGEF26 ARL3 ARMCX1 ARMCX4 ARPP21 ATF5 ATP1A3 ATP2B4 ATP9A AXL B4GALNT1 B4GALNT4 BDKRB2 BMPR1B BMX BNC2 BOC C1QL3 C1QTNF2 C1S CA4 CA9 CACNA1C CACNA2D2 CALN1 CAMK4 CARD10 CASK CASTOR2 CAV1 CAV2 CBLC CCDC34 CCDC68 CCN1 CCNDBP1 CD200 CDAN1 CDCA4 CDH6 CDR2L CELSR1 CFAP206 CFAP36 CHCHD7 CHST1 CNTNAP4 COL12A1 COL14A1 COL16A1 COL1A1 COL1A2 COL27A1 COL3A1 COL4A5 COL5A2 COL6A1 COL6A3 COQ8B COX7A1 CPLX2 CPNE4 CPT1C CPXM2 CRMP1 CTBP2 CTHRC1 CTTN CUX2 DCBLD2 DCN DIP2C DLL1 DMRT2 DOK5 DSC1 DSCAML1 DTNA DTWD1 DUOX2 ELK3 ENO2 ENPEP ENTR1 EPB41L4B EPN3 ESM1 ESR1 EVA1C EXD2 EXOSC2 FAM13C FBN1 FBXL16 FBXO10 FGF14 FGF19 FGF7 FHIP1A FIBCD1 FMN2 FOSL1 FRAS1 FSD1 FST FSTL1 G6PC2 GABPB1 GABRA1 GAD2 GALNT5 GBA2 GLI1 GLI2 GLI3 GLRB GNE GOLM2 GPC1 GPC3 GREM1 GRIA3 GRIA4 GRM8 GULP1 GXYLT2 HAUS6 HEATR3 HR HYCC1 HYPK IER5L IFT57 IL11 INPP5A ITGA11 ITGA2 ITGA3 JAKMIP2 JAM2 JPH1 KCND3 KCNG1 KCNK10 KCNMB1 KCNQ2 KCNQ5 KCNS3 KDR KIF26A KIF26B KIRREL1 KITLG LAMA2 LAMA3 LCORL LDB2 LGR6 LIFR LIMCH1 LIPG LMO7 LOX LOXL1 LRCH2 LRRC27 LRRC4 LRRC49 LRRC4C LRRC75B LRRC9 LRRN4CL LSAMP LTBP4 LUM LURAP1L MAOB MAP1A MAPDA MAPT MECOM MEDAG MELK MET MFAP1 MGMT MGP MINDY4 MLIP MLLT3 MLPH MN1 MPDZ MRPS2 MUC1 MYOCD NAP1L2 NEB NES NETO1 NEU2 NIBAN2 NKX2-2 NMNAT2 NOG NOX4 NRCAM NRG1 NTN4 NUAK2 OAT ODAPH OLFML2A OPRD1 OSMR OSR1 P3H2 PAK4 PARD3 PCBP3 PCOLCE PCSK1N PDE10A PDE3A PDZRN3 PDZRN4 PEAK1 PHC2 PI16 PKIA PLPPR5 POLR1E PPP2R2B PRKAG3 PRR29 PRRX1 PRTG PTCH2 PTCHD1 PTGFR PTGIS PTK7 PTPRD RAB17 RAB27B RARRES2 RBM20 RBP1 RECK RGL3 RGS3 RIN1 RNF152 RPGRIP1L RRAGA RSPO3 RUNX2 RUVBL2 S100A13 S1PR1 SALL1 SCN1A SCN3A SCRN1 SEMA3F SEMA3G SERP2 SERTAD4 SH3GL3 SHF SIPA1L1 SLC24A2 SLC35A1 SLC38A5 SLC45A1 SMARCD3 SMOC2 SOX9 SPATA20 SPATS2 SPINK5 SRPK3 SRPX2 ST7 ST8SIA5 STAC STRA6 SVIP SYDE1 SYT1 SYT7 TAF9B TAFA4 TAGLN3 TCEAL1 TCF7 TFAP2A TFAP2B TFPI TGFB1I1 TIE1 TJP2 TLL1 TLN2 TMEFF2 TMEM132E TMEM163 TMEM38A TMOD1 TMTC2 TNFRSF12A TOMM5 TRIP6 TRIQK TRPC3 TRPM7 TSPAN11 TSPAN5 TTBK2 TTC12 TUBB2B TUBGCP4 UBE2S UBR1 UGDH UXS1 VASH2 VAX1 VGF VGLL2 WLS WNT5B WNT7B XRCC1 ZCCHC7 ZNF507 ZSCAN29 ZYX
Column: VCO-23-465-s001.xlsx-Suppl_4-Unnamed_1

Paper: PMC12378086
